Paper: PMC7414858 (part 13 of 15)
Gene lists read by software from the paper's tables and supplementary files (Rummagene). Names were converted to human gene symbols, whatever the organism studied; row order is not kept.

Column: 41467_2020_17405_MOESM6_ESM.xlsx-Protein_BN-Unnamed_4
Caption: The GCN was comprised of 24,865 genes and 29 modules (Fig. 1b, Supplementary Data **3**)  Supplementary Data 3
Genes (2434): A2M, AAK1, AARS1, AASDHPPT, ABAT, ABCB7, ABCD3, ABHD10, ABHD14B, ABHD16A, ABHD17B, ABI1, ABI2, ABLIM1, ABLIM2, ABR, ABRACL, ACAA1, ACAA2, ACACA, ACAD9, ACADSB, ACADVL, ACAT1, ACAT2, ACBD7, ACLY, ACO1, ACO2, ACOT13, ACOT7, ACOT9, ACOX1, ACSL3, ACSL6, ACSS1, ACSS3, ACTB, ACTC1, ACTG1, ACTL6B, ACTN1, ACTN2, ACTN4, ACTR10, ACTR1A, ACTR1B, ACTR2, ACTR3, ACTR3B, ACYP1, ADAM10, ADAM22, ADAM23, ADAP1, ADAR, ADCY1, ADCY2, ADCYAP1R1, ADD1, ADD2, ADD3, ADGRL1, ADGRL3, ADH5, ADIRF, ADK, ADO, ADRM1, ADSS2, AFG3L2, AGAP1, AGAP2, AGAP3, AGFG1, AGK, AGL, AGPAT3, AGPS, AGRN, AGT, AHCY, AHCYL1, AHCYL2, AHNAK, AHNAK2, AHSA1, AIFM1, AIMP1, AJM1, AK1, AK2, AK3, AK4, AK5, AKAP12, AKAP5, AKR1A1, AKR1B1, AKR1C1, AKR7A2, AKT3, ALAD, ALB, ALCAM, ALDH1A1, ALDH1B1, ALDH1L1, ALDH2, ALDH3A2, ALDH4A1, ALDH5A1, ALDH6A1, ALDH7A1, ALDH9A1, ALDOA, ALDOC, ALYREF, AMER2, AMPD2, AMPH, ANK2, ANK3, ANKFY1, ANKMY2, ANKS1B, ANLN, ANP32A, ANP32E, ANXA1, ANXA11, ANXA2, ANXA3, ANXA4, ANXA6, ANXA7, AP1B1, AP1G1, AP1M1, AP1S1, AP2A1, AP2A2, AP2B1, AP2M1, AP2S1, AP3B2, AP3D1, AP3M2, AP3S1, APEH, APEX1, API5, APLP1, APMAP, APOA1, APOD, APOE, APOL2, APOO, APP, APRT, AQP4, ARF3, ARF4, ARF5, ARF6, ARFGAP1, ARFGEF2, ARFGEF3, ARHGAP1, ARHGAP23, ARHGAP26, ARHGAP35, ARHGAP44, ARHGDIA, ARHGDIB, ARHGEF2, ARHGEF7, ARL1, ARL15, ARL3, ARL6IP5, ARL8A, ARL8B, ARMC10, ARPC1A, ARPC2, ARPC3, ARPC4, ARPC5, ARPC5L, ARPP19, ARRB1, ASAH1, ASAP1, ASMTL, ASPA, ASS1, ASTN1, ATAD1, ATAD3A, ATAT1, ATCAY, ATG3, ATG4B, ATG7, ATIC, ATL1, ATL2, ATL3, ATOX1, ATP1A2, ATP1A3, ATP1B1, ATP1B2, ATP1B3, ATP2A2, ATP2B1, ATP2B2, ATP2B3, ATP2B4, ATP5F1A, ATP5F1B, ATP5F1C, ATP5F1D, ATP5IF1, ATP5ME, ATP5MF-PTCD1, ATP5MK, ATP5PB, ATP5PD, ATP5PF, ATP5PO, ATP6AP1, ATP6AP2, ATP6V0A1, ATP6V0C, ATP6V0D1, ATP6V0D2, ATP6V1A, ATP6V1B2, ATP6V1C1, ATP6V1D, ATP6V1E1, ATP6V1F, ATP6V1G1, ATP6V1G2, ATP6V1H, ATP8A1, ATP9A, ATPAF1, ATXN10, AUH, AVL9, B2M, B4GAT1, BAG3, BAG5, BAG6, BAIAP2, BANF1, BASP1, BAX, BCAN, BCAP29, BCAP31, BCAS1, BCAS3, BCAT1, BCKDHB, BCL2L13, BCLAF1, BCS1L, BDH1, BDH2, BGN, BID, BIN1, BKGD, BLMH, BLVRA, BLVRB, BOLA2, BPNT1, BRAF, BRCC3, BRK1, BRSK1, BRSK2, BSCL2, BSG, BSN, BTBD8, BTF3L4, C11orf58, C11orf68, C1QBP, C1QC, C2CD2, C2CD2L, C2CD4C, C2CD5, C3, C4B, C8orf82, CA1, CA2, CA4, CAB39, CACNA2D1, CACNA2D2, CACNA2D3, CACNB4, CACNG8, CACYBP, CADM1, CADM2, CADM3, CADM4, CADPS, CADPS2, CALB1, CALB2, CALD1, CALM1, CALR, CALU, CAMK1, CAMK1D, CAMK2A, CAMK2B, CAMK2D, CAMK2G, CAMK4, CAMKK1, CAMKK2, CAMKV, CAMLG, CAMSAP2, CAND1, CANX, CAP1, CAP2, CAPG, CAPN1, CAPN2, CAPN5, CAPNS1, CAPRIN1, CAPS, CAPZA1, CAPZA2, CAPZB, CARHSP1, CARMIL2, CARNS1, CARS1, CASK, CASKIN1, CAST, CAT, CAV1, CAVIN1, CBR1, CBR3, CBS, CCDC136, CCDC47, CCDC6, CCDC90B, CCK, CCNY, CCT2, CCT3, CCT4, CCT6A, CCT7, CCT8, CD200, CD44, CD47, CD59, CD81, CD82, CD9, CD99, CD99L2, CDC37, CDC42, CDC42BPA, CDC42BPB, CDC50A, CDH13, CDH2, CDIPT, CDK18, CDK5, CDK5RAP3, CDS2, CELF2, CEND1, CEP170, CEP170B, CETN2, CFL1, CFL2, CHCHD3, CHCHD6, CHDH, CHGA, CHGB, CHL1, CHMP4B, CHMP5, CHMP6, CHMP7, CHN1, CHORDC1, CHP1, CIAPIN1, CIRBP, CISD1, CIT, CKAP4, CKAP5, CKB, CKMT1A, CLASP1, CLASP2, CLDN11, CLIC1, CLIC4, CLINT1, CLIP2, CLPB, CLSTN1, CLTA, CLTB, CLU, CLVS2, CMAS, CMBL, CMPK1, CMTM4, CMTM5, CNDP2, CNKSR2, CNN3, CNP, CNPY2, CNPY3, CNRIP1, CNTFR, CNTN1, CNTN2, CNTNAP1, CNTNAP2, COA3, COA6, COASY, COL14A1, COL18A1, COL1A1, COL1A2, COL4A1, COL4A2, COL6A2, COL6A3, COMMD2, COMMD9, COMT, COPA, COPB1, COPB2, COPE, COPG1, COPS2, COPS3, COPS4, COPS5, COPS6, COPS7A, COPS7B, COPS8, COQ10B, CORO1A, CORO1B, CORO1C, CORO2B, COTL1, COX4I1, COX5A, COX5B, COX6A1, COX6B1, COX6C, COX7A1, COX7A2, COX7A2L, COX7C, COXFA4, CP, CPE, CPEB3, CPLX1, CPLX2, CPNE3, CPNE4, CPNE5, CPNE6, CPPED1, CPSF6, CPT1A, CRABP1, CRACDL, CRAT, CREG1, CRIP1, CRIP2, CRK, CRKL, CRMP1, CROCC, CRTAC1, CRYAB, CRYL1, CRYM, CRYZL1, CS, CSDE1, CSE1L, CSNK2A1, CSNK2A2, CSNK2B, CSPG5, CSRP1, CST3, CSTB, CTBP1, CTNNA2, CTNNB1, CTNND1, CTNND2, CTPS1, CTSB, CTSD, CTTN, CUL1, CUL2, CUL3, CUL4B, CUL5, CUTA, CYB5B, CYB5R1, CYB5R2, CYB5R3, CYBRD1, CYC1, CYCS, CYFIP1, CYFIP2, CYLD, CYRIA, CYRIB, CYTH3, CZIB, DAAM2, DAG1, DARS1, DBI, DBN1, DBNL, DBT, DCAKD, DCLK1, DCLK2, DCPH1, DCTN1, DCTN2, DCTN3, DCTN4, DCTN6, DCUN1D1, DCXR, DDAH1, DDAH2, DDB1, DDHD2, DDOST, DDRGK1, DDX1, DDX17, DDX39B, DDX3X, DDX5, DDX6, DECR1, DENR, DGKB, DHRS7, DHX15, DHX30, DHX9, DIABLO, DIP2B, DIRAS1, DIRAS2, DKK3, DLAT, DLD, DLG1, DLG2, DLG3, DLG4, DLGAP1, DLST, DMD, DMTN, DMXL2, DNAJA1, DNAJA2, DNAJA3, DNAJA4, DNAJB1, DNAJB2, DNAJB4, DNAJB6, DNAJC11, DNAJC5, DNAJC6, DNM1, DNM1L, DNM2, DNM3, DNPEP, DNPH1, DOCK3, DPM1, DPP10, DPP3, DPP6, DPY30, DPYSL2, DPYSL3, DPYSL4, DPYSL5, DST, DSTN, DTD1, DTNA, DUSP3, DUT, DYNC1H1, DYNC1I1, DYNC1I2, DYNC1LI1, DYNC1LI2, DYNLL1, DYNLL2, DYNLRB1, EARS2, ECHDC1, ECHS1, ECPAS, EDF1, EEA1, EEF1A1, EEF1A2, EEF1B2, EEF1D, EEF1E1, EEF1G, EEF2, EFHD2, EFR3B, EGFR, EHD1, EHD2, EHD3, EIF1, EIF1AX, EIF1B, EIF2AK2, EIF2S2, EIF2S3, EIF3A, EIF3B, EIF3C, EIF3E, EIF3F, EIF3H, EIF3I, EIF3J, EIF3L, EIF3M, EIF4A1, EIF4A2, EIF4A3, EIF4B, EIF4E, EIF4G1, EIF4H, EIF5, EIF5A, EIF6, EIPR1, ELAVL1, ELAVL3, ELAVL4, ELMO1, ELOB, ELOC, EMD, ENAH, ENDOD1, ENO1, ENO2, ENOPH1, ENPP6, ENSA, EPB41L1, EPB41L2, EPB41L3, EPDR1, EPHA4, EPHX1, EPM2AIP1, EPN1, EPRS1, EPS15L1, ERC2, ERH, ERI3, ERLIN2, ERMN, ERO1A, ERP29, ERP44, ESD, ESYT1, ESYT2, ETF1, ETFA, ETFB, ETFDH, EWSR1, EXOC1, EXOC3, EXOC4, EXOC5, EXOC6B, EXOC8, EZR, F13A1, F3, FABP3, FABP5, FABP7, FAF2, FAH, FAHD1, FAIM2, FAM114A2, FAM162A, FAM169A, FAM81A, FARP1, FARSA, FARSB, FASN, FBL, FBXL16, FBXL18, FBXO2, FBXO41, FBXO44, FDPS, FECH, FERMT2, FGA, FGB, FGF1, FGF12, FH, FHIT, FHL1, FIBP, FIS1, FKBP1A, FKBP2, FKBP3, FKBP4, FKBP8, FLNA, FLOT1, FLOT2, FMC1-LUC7L2, FMN2, FMNL2, FN3K, FN3KRP, FNTA, FSCN1, FSD1, FTH1, FTL, FUBP1, FUNDC1, FUS, FXYD1, FXYD6, FYN, G3BP2, G6PD, GAA, GABARAP, GABARAPL1, GABARAPL2, GABBR1, GABBR2, GABRA1, GABRB1, GABRB2, GABRB3, GABRG2, GAD1, GAD2, GAK, GAMT, GANAB, GAPDH, GAS7, GATD1, GATM, GBE1, GC, GCDH, GCLC, GCN1, GCSH, GDA, GDAP1, GDAP1L1, GDI1, GDI2, GDPD1, GET3, GET4, GFAP, GFRA2, GFUS, GGA3, GGCT, GGT5, GGT7, GID8, GIT1, GJB6, GK, GLG1, GLIPR2, GLO1, GLOD4, GLRX, GLRX3, GLRX5, GLS, GLTP, GLUD1, GLUL, GM2A, GMFB, GMPPB, GMPR, GMPR2, GMPS, GNA11, GNA13, GNAI1, GNAI2, GNAI3, GNAO1, GNAQ, GNAS, GNAZ, GNB1, GNB2, GNB3, GNB4, GNB5, GNG10, GNG12, GNG13, GNG2, GNG3, GNG4, GNG5, GNG7, GNL1, GNPDA1, GNPDA2, GORASP2, GOT2, GPC1, GPD1, GPD1L, GPD2, GPHN, GPI, GPM6A, GPM6B, GPR158, GPR37L1, GPRC5B, GPRIN1, GPS1, GPX1, GPX4, GRB2, GRHPR, GRIA2, GRIA3, GRIN1, GRIN2B, GRIPAP1, GRK2, GRM2, GRM3, GRM5, GRPEL1, GRSF1, GSK3A, GSK3B, GSPT1, GSR, GSS, GSTK1, GSTM1, GSTM2, GSTM3, GSTM5, GSTP1, GUCY1A2, GUCY1B1, GUK1, GYG1, H1-0, H1-10, H1-4, H2AC19, H2AC21, H2AX, H2AZ2, H2BC14, H2BC21, H3-3B, H3-7, H4C1, HACD3, HACL2, HADH, HADHA, HADHB, HAGH, HAPLN1, HAPLN2, HAPLN4, HARS1, HBA2, HBD, HDGF, HDGFL3, HDHD2, HEBP1, HEBP2, HECTD4, HEPACAM, HEXB, HGS, HIBADH, HIGD1A, HINT1, HINT2, HIP1R, HK1, HLA-A, HMGB1, HMGB2, HMGCL, HMGN2, HMOX2, HNMT, HNRNPA0, HNRNPA1, HNRNPA2B1, HNRNPA3, HNRNPAB, HNRNPC, HNRNPD, HNRNPH1, HNRNPH2, HNRNPH3, HNRNPK, HNRNPL, HNRNPM, HNRNPR, HNRNPU, HNRNPUL2, HOMER1, HOOK3, HOPX, HP, HP1BP3, HPCA, HPCAL1, HPCAL4, HPRT1, HPX, HRAS, HSBP1, HSD17B10, HSD17B11, HSD17B12, HSD17B4, HSDL1, HSDL2, HSP90AB1, HSP90B1, HSPA12A, HSPA12B, HSPA1B, HSPA2, HSPA4, HSPA4L, HSPA6, HSPA8, HSPA9, HSPB1, HSPB6, HSPD1, HSPE1, HSPG2, HSPH1, HTRA1, HTT, HUWE1, HYCC2, HYOU1, IARS1, IARS2, ICAM5, IDH1, IDH2, IDH3A, IDH3B, IDH3G, IDI1, IGBP1, IGLL5, IGSF21, IGSF8, ILF2, ILF3, ILK, IMMT, IMPA1, IMPDH2, INA, INF2, INPP4A, IPO5, IPO7, IPO9, IQGAP1, IQSEC1, IQSEC2, IRGQ, ISCU, ISOC1, ISOC2, IST1, ISYNA1, ITFG1, ITGAV, ITGB1, ITGB8, ITPKA, ITPR1, ITSN1, JAM3, JPT1, JUP, KARS1, KATNAL2, KBTBD11, KCNA2, KCNAB2, KCTD12, KCTD16, KGD4, KHDRBS1, KHDRBS3, KHSRP, KIAA0513, KIF1A, KIF21A, KIF2A, KIF3A, KIF3B, KIF5A, KIF5B, KIF5C, KIFAP3, KLC1, KLC2, KPNA3, KPNA4, KPNA6, KPNB1, KRAS, KRT1, KRT2, KRT5, KRT9, KTN1, KYAT1, KYAT3, L1CAM, L2HGDH, LAMA5, LAMB2, LAMC1, LAMP1, LAMTOR1, LAMTOR3, LAMTOR5, LANCL1, LANCL2, LARP1, LARS1, LASP1, LCP1, LDHA, LDHB, LETM1, LGALS1, LGALS3, LGALS3BP, LGALSL, LGI1, LGI3, LHPP, LIMCH1, LIN7A, LIN7C, LINGO1, LIPE, LLGL1, LMAN1, LMAN2, LMBRD2, LMNA, LMNB1, LMNB2, LONP1, LPGAT1, LPP, LRP1, LRPAP1, LRPPRC, LRRC40, LRRC47, LRRC57, LRRC59, LRRC8A, LRSAM1, LSAMP, LTA4H, LY6H, LYNX1, LYPLA2, LYPLAL1, LYRM4, LZIC, LZTFL1, MACF1, MACROD1, MACROH2A1, MADD, MAG, MAGI2, MAGOH, MAL2, MAOA, MAOB, MAP1A, MAP1LC3A, MAP1LC3B, MAP1S, MAP2K1, MAP2K2, MAP2K4, MAP4, MAP6, MAP6D1, MAP7D1, MAPK10, MAPK3, MAPK8IP3, MAPRE1, MAPRE2, MAPRE3, MAPT, MARCKS, MARCKSL1, MARK2, MAST3, MAT2A, MAT2B, MATR3, MBLAC2, MBOAT7, MBP, MCAM, MCCC1, MCCC2, MCTS1, MCU, MDH1, MDH2, ME1, MEAK7, MECP2, MECR, MESD, MFF, MFN2, MFSD6, MGLL, MGST3, MICAL3, MICOS13, MIF, MINK1, MLC1, MLEC, MLF2, MMUT, MOG, MOGS, MPC1, MPC2, MPI, MPP1, MPP2, MPRIP, MPST, MPV17, MRAS, MROH1, MSN, MT-ATP6, MT-ATP8, MT-CO1, MT-CO2, MT-CO3, MT-ND1, MT-ND2, MT-ND4, MT-ND5, MT1E, MT2A, MTAP, MTARC2, MTCH1, MTCH2, MTCL3, MTDH, MTFR1L, MTHFD1, MTMR2, MTOR, MTPN, MTSS2, MTURN, MTX1, MTX2, MVP, MXRA7, MYDGF, MYEF2, MYH10, MYH11, MYH14, MYH9, MYL12A, MYL6, MYL6B, MYLK, MYO18A, MYO1C, MYO1D, MYO5A, MYO6, NACA, NADK2, NAE1, NAGK, NAMPT, NANS, NAP1L1, NAP1L4, NAPA, NAPB, NAPG, NARS1, NBEA, NCALD, NCAM1, NCAM2, NCAN, NCDN, NCEH1, NCK2, NCKAP1, NCKIPSD, NCLN, NCOA7, NCS1, NDEL1, NDRG1, NDRG2, NDRG3, NDRG4, NDUFA10, NDUFA11, NDUFA12, NDUFA13, NDUFA2, NDUFA3, NDUFA5, NDUFA6, NDUFA7, NDUFA8, NDUFA9, NDUFAB1, NDUFAF2, NDUFAF4, NDUFB1, NDUFB10, NDUFB11, NDUFB3, NDUFB4, NDUFB5, NDUFB6, NDUFB7, NDUFB8, NDUFB9, NDUFC2, NDUFS2, NDUFS3, NDUFS4, NDUFS5, NDUFS6, NDUFS7, NDUFS8, NDUFV1, NDUFV2, NDUFV3, NEBL, NECAB1, NECAB2, NECAP1, NECTIN1, NEDD8, NEDD8-MDP1, NEFH, NEFM, NEGR1, NEO1, NFASC, NFS1, NFU1, NGEF, NHERF1, NHERF2, NID1, NIF3L1, NIPSNAP1, NIPSNAP2, NIPSNAP3A, NISCH, NIT1, NLGN2, NLN, NME1, NME2, NMT1, NNT, NOL3, NOMO2, NOP56, NOP58, NOVA1, NOVA2, NPDC1, NPEPPS, NPLOC4, NPM1, NPTN, NPTX1, NPTXR, NPY, NQO1, NRBP1, NRBP2, NRCAM, NRGN, NRN1, NRXN1, NRXN3, NSF, NSFL1C, NT5C, NT5C2, NT5DC1, NT5DC3, NTM, NTRK2, NUCB1, NUCKS1, NUCLEOLIN, NUDC, NUDCD2, NUDCD3, NUDT16, NUDT2, NUDT4, NUDT5, NUMA1, NUMBL, NUTF2, OAT, OCIAD1, OCRL, OGA, OGDH, OGDHL, OGN, OGT, OLA1, OLFM1, OMG, OPA1, OPA3, OPALIN, OPCML, OPTN, ORM1, ORM2, OSBP, OSBPL1A, OSBPL8, OSTF1, OTUB1, OXCT1, OXR1, OXSR1, P2RX7, P4HB, PA2G4, PABPC1, PACS1, PACSIN1, PACSIN2, PADI2, PAFAH1B1, PAFAH1B2, PAICS, PAIP1, PAK1, PAK2, PAK3, PALM, PANK4, PARK7, PARP1, PARVA, PBXIP1, PC, PCBD1, PCBP1, PCBP2, PCCA, PCCB, PCDH1, PCDH9, PCLO, PCMT1, PCNP, PCSK1N, PCYOX1, PCYT2, PDAP1, PDCD10, PDCD5, PDCD6, PDCD6IP, PDE12, PDE1A, PDE1B, PDE2A, PDHA1, PDHB, PDHX, PDIA3, PDIA4, PDIA6, PDK2, PDK3, PDLIM5, PDP1, PDPK1, PDXK, PDXP, PEA15, PEBP1, PEF1, PEPD, PEX11B, PEX5L, PFDN1, PFDN2, PFDN4, PFDN5, PFDN6, PFKFB2, PFKL, PFKM, PFKP, PFN1, PFN2, PGAM1, PGAM2, PGAM5, PGD, PGK1, PGLS, PGM1, PGM2, PGM2L1, PGM3, PGP, PGRMC1, PGRMC2, PHACTR1, PHAF1, PHB1, PHB2, PHGDH, PHPT1, PHYHIP, PHYHIPL, PI4KA, PICALM, PICK1, PIK3R1, PIN1, PIP4K2A, PIP4K2B, PIP4K2C, PIP5K1C, PIR, PITHD1, PITPNA, PITPNB, PITRM1, PKIA, PKM, PKP4, PLAA, PLCB1, PLCD1, PLCD3, PLCG1, PLCL1, PLCXD3, PLD3, PLEC, PLEKHB1, PLIN3, PLLP, PLP1, PLPBP, PLPP3, PLS3, PLXNA1, PLXNA2, PLXNA4, PLXNB1, PLXNB2, PMP2, PMPCA, PMPCB, PMVK, PNMA8B, PNP, PNPLA6, PNPO, PON2, POR, PPA1, PPA2, PPFIA2, PPFIA3, PPFIA4, PPIA, PPIB, PPIF, PPIL1, PPIL3, PPM1A, PPM1E, PPM1F, PPM1H, PPME1, PPP1CA, PPP1CB, PPP1CC, PPP1R12A, PPP1R14A, PPP1R1B, PPP1R2, PPP1R21, PPP1R7, PPP1R9A, PPP1R9B, PPP2CA, PPP2R1A, PPP2R2A, PPP2R2C, PPP2R5C, PPP2R5D, PPP2R5E, PPP3CA, PPP3CB, PPP3R1, PPP5C, PPP6C, PPT1, PRAF2, PRCP, PRDX1, PRDX2, PRDX3, PRDX5, PRDX6, PRELP, PREP, PREPL, PRKAA1, PRKACA, PRKACB, PRKACG, PRKAG1, PRKAR1A, PRKAR1B, PRKAR2A, PRKAR2B, PRKCA, PRKCB, PRKCE, PRKCG, PRKCSH, PRKRA, PRMT1, PRMT5, PRNP, PRODH, PRPF19, PRPS1, PRPS2, PRPSAP1, PRPSAP2, PRR36, PRRT1, PRRT2, PRRT3, PRUNE1, PRUNE2, PRXL2A, PRXL2B, PSAP, PSAT1, PSD3, PSIP1, PSMA1, PSMA2, PSMA3, PSMA5, PSMA6, PSMA7, PSMB1, PSMB2, PSMB3, PSMB4, PSMB5, PSMB6, PSMB7, PSMC1, PSMC2, PSMC3, PSMC5, PSMC6, PSMD1, PSMD10, PSMD11, PSMD12, PSMD13, PSMD14, PSMD2, PSMD3, PSMD4, PSMD6, PSMD7, PSMD8, PSMD9, PSME1, PSME2, PSMF1, PSPC1, PTBP1, PTBP2, PTGDS, PTGES2, PTGES3, PTGR1, PTGR2, PTGR3, PTK2, PTK2B, PTMA, PTMS, PTPA, PTPN11, PTPN23, PTPRD, PTPRN, PTPRN2, PTPRS, PTPRZ1, PTRHD1, PUDP, PUM1, PURA, PURB, PYGB, PYGM, QDPR, QKI, QPRT, RAB10, RAB11B, RAB11FIP5, RAB12, RAB14, RAB18, RAB1A, RAB1B, RAB21, RAB22A, RAB23, RAB27B, RAB2A, RAB2B, RAB31, RAB35, RAB39B, RAB3A, RAB3C, RAB3D, RAB3GAP1, RAB3GAP2, RAB4A, RAB4B, RAB5A, RAB5B, RAB5C, RAB6A, RAB6B, RAB7A, RAB9B, RABEP1, RABGAP1, RABL6, RAC1, RACK1, RAD23B, RALA, RALB, RALGAPB, RALY, RAN, RANBP1, RAP1A, RAP1B, RAP1GAP, RAP1GAP2, RAP1GDS1, RAP2A, RAP2B, RAPGEF2, RAPGEF4, RAPGEF5, RARS1, RASA1, RASAL1, RASGRF1, RASGRF2, RBBP4, RBBP7, RBBP9, RBFOX2, RBM14, RBM8A, RBMX, RBP1, RCN1, RCN2, RDH11, RDH13, RDH14, RDX, REEP2, REEP5, RELCH, REPS1, RFK, RFTN1, RGS6, RGS7, RHEB, RHOA, RHOB, RHOG, RHOT1, RMDN3, RMND1, RNH1, RNPEP, RO60, ROCK2, ROGDI, RPA2, RPA3, RPH3A, RPL10, RPL10A, RPL11, RPL12, RPL13, RPL13A, RPL14, RPL15, RPL17, RPL18, RPL18A, RPL22, RPL23, RPL24, RPL26, RPL27, RPL27A, RPL28, RPL29, RPL30, RPL31, RPL32, RPL34, RPL35, RPL35A, RPL37A, RPL4, RPL5, RPL6, RPL7, RPL7A, RPL8, RPL9, RPLP0, RPLP1, RPLP2, RPN1, RPN2, RPS10-NUDT3, RPS11, RPS12, RPS13, RPS14, RPS16, RPS17, RPS18, RPS19, RPS2, RPS20, RPS21, RPS23, RPS24, RPS25, RPS26, RPS27, RPS27A, RPS27L, RPS28, RPS3, RPS3A, RPS4X, RPS5, RPS6, RPS6KA2, RPS8, RPS9, RPSA, RRAGA, RRAS, RRBP1, RSU1, RTCA, RTCB, RTN1, RTN3, RTN4, RTRAF, RUFY3, RUNDC3A, RUVBL1, RYR2, S100A1, S100A10, S100A11, S100A13, S100A16, S100A4, S100A6, S100B, SACM1L, SAMHD1, SAMM50, SAR1A, SAR1B, SARS2, SBDS, SBF1, SCAI, SCAMP1, SCAMP3, SCAMP5, SCARB2, SCCPDH, SCFD1, SCG2, SCG3, SCG5, SCN2A, SCN2B, SCO1, SCOC, SCP2, SCRN1, SCYL1, SDCBP, SDHA, SDHB, SDR39U1, SEC14L2, SEC22B, SEC23A, SEC24C, SEC61A1, SELENBP1, SEMA4D, SERBP1, SERINC1, SERPINA1, SERPINA3, SERPINB1, SERPINB6, SERPINE2, SERPING1, SERPINI1, SET, SF1, SF3B3, SFN, SFPQ, SFXN1, SFXN3, SFXN5, SGIP1, SGTB, SH3BGRL, SH3BGRL2, SH3BGRL3, SH3GL1, SH3GL2, SH3GL3, SH3GLB1, SH3GLB2, SHANK2, SHANK3, SHC3, SHTN1, SIRPA, SIRT2, SIRT3, SIRT5, SKIC8, SKP1, SLC12A2, SLC12A5, SLC17A7, SLC1A2, SLC1A3, SLC1A4, SLC24A2, SLC25A1, SLC25A11, SLC25A12, SLC25A13, SLC25A22, SLC25A24, SLC25A25, SLC25A27, SLC25A3, SLC25A4, SLC25A46, SLC25A5, SLC25A6, SLC2A1, SLC2A13, SLC2A3, SLC30A3, SLC30A9, SLC32A1, SLC3A2, SLC44A1, SLC44A2, SLC4A1, SLC4A10, SLC4A4, SLC60A1, SLC6A1, SLC6A11, SLC6A17, SLC6A7, SLC7A14, SLC7A5, SLC8A1, SLC8A2, SLC9A1, SLC9A6, SLIRP, SLK, SMAP1, SMAP2, SMC1A, SNAP25, SNAP91, SNAPIN, SNCA, SNCB, SNCG, SND1, SNPH, SNRNP200, SNRNP70, SNRPA, SNRPD1, SNRPD2, SNRPD3, SNRPE, SNRPF, SNRPG, SNRPN, SNTA1, SNTB1, SNX1, SNX12, SNX2, SNX27, SNX3, SNX30, SNX4, SNX6, SNX9, SOD1, SOD2, SORBS1, SORBS2, SORD, SORT1, SPARCL1, SPART, SPECC1, SPP1, SPR, SPRYD4, SPTA1, SPTAN1, SPTB, SPTBN1, SPTBN2, SPTBN4, SRC, SRCIN1, SRGAP2, SRGAP3, SRI, SRM, SRP14, SRP68, SRP9, SRPK2, SRSF1, SRSF2, SRSF3, SRSF4, SRSF7, SSB, SSBP1, SSR1, SSR4, ST13, STAM, STAT1, STAT3, STIM1, STIP1, STK24, STK32C, STK38L, STK39, STMN1, STMN2, STOM, STOML2, STRAP, STRN, STUB1, STX12, STX16, STX1A, STX1B, STX4, STX7, STXBP1, STXBP3, STXBP5, STXBP5L, STXBP6, SUB1, SUCLA2, SUCLG1, SUCLG2, SUGT1, SULT4A1, SUMO2, SUN2, SURF4, SV2A, SV2B, SVIP, SYN1, SYN2, SYN3, SYNCRIP, SYNE1, SYNGAP1, SYNGR1, SYNGR3, SYNJ1, SYNM, SYNPO, SYP, SYT1, SYT12, SYT2, SYT7, TACO1, TAF15, TAGLN2, TAGLN3, TALDO1, TARDBP, TARS1, TBC1D10B, TBC1D17, TBC1D24, TBC1D9B, TBCA, TBCB, TBK1, TCEAL3, TCEAL5, TCP1, TECR, TF, TFAM, TFG, TGM2, THEM6, THNSL1, THOP1, THY1, TIAM2, TIGAR, TIMM10, TIMM13, TIMM44, TIMM50, TIMM8A, TIMM9, TINAGL1, TIPRL, TJP1, TJP2, TKFC, TKT, TLN1, TLN2, TM9SF3, TMED10, TMED2, TMED7-TICAM2, TMED9, TMEM109, TMEM11, TMEM126A, TMEM35A, TMEM65, TMOD1, TMOD2, TMPO, TMSB10, TMSB4X, TMT1A, TMX3, TMX4, TNC, TNPO2, TNPO3, TNR, TNS1, TOLLIP, TOM1, TOM1L2, TOMM20, TOMM22, TOMM40, TOMM70, TPD52, TPD52L1, TPD52L2, TPI1, TPM1, TPM2, TPM3, TPM4, TPP1, TPP2, TPPP, TPPP3, TPR, TPRG1L, TPT1, TRA2B, TRAP1, TRAPPC3, TRAPPC5, TRIM2, TRIM28, TRIM3, TRIO, TRNT1, TSC22D2, TSFM, TSG101, TSLIG3B, TSN, TSNAX, TSPAN7, TST, TTC1, TTC7B, TTLL12, TTN, TTR, TTYH1, TTYH3, TUBA1A, TUBA1B, TUBA4A, TUBA8, TUBAL3, TUBB, TUBB2A, TUBB2B, TUBB3, TUBB4A, TUBB4B, TUBB6, TUBG1, TUFM, TWF2, TXN, TXN2, TXNDC17, TXNL1, TXNRD1, U2AF2, UBA1, UBA2, UBA5, UBA6, UBE2D3, UBE2I, UBE2K, UBE2L3, UBE2M, UBE2N, UBE2O, UBE2V1, UBE2V2, UBQLN1, UBQLN2, UBR4, UBXN1, UBXN6, UCHL1, UCHL5, UFL1, UGGT1, UGP2, UNC13A, UPF1, UQCC1, UQCR10, UQCR11, UQCRB, UQCRC1, UQCRC2, UQCRFS1, UQCRH, UQCRQ, UROD, USO1, USP11, USP14, USP15, USP46, USP5, USP7, USP9X, UTRN, VAC14, VAMP1, VAMP2, VAPA, VAPB, VARS1, VAT1, VAT1L, VBP1, VCAN, VCL, VCP, VDAC1, VDAC3, VGF, VIM, VPS11, VPS13A, VPS13C, VPS16, VPS18, VPS26A, VPS26B, VPS29, VPS33A, VPS35, VPS35L, VPS45, VPS4A, VPS50, VPS51, VPS52, VSNL1, VTA1, WASF1, WASF3, WASHC4, WASHC5, WASL, WBP2, WDFY1, WDR1, WDR13, WDR26, WDR37, WDR44, WDR47, WDR7, WFS1, WIPF2, WNK1, XPNPEP1, XPO1, XPO7, XPOT, XRCC5, XRCC6, YARS1, YARS2, YKT6, YWHAB, YWHAE, YWHAG, YWHAH, YWHAQ, YWHAZ, ZC2HC1A, ZMPSTE24, ZYX
